Paper: PMC11259573
Gene lists read by software from the paper's tables and supplementary files (Rummagene). Names were converted to human gene symbols, whatever the organism studied; row order is not kept.

Column: CNS-30-e14856.nxml-TABLE_1-Gene
Genes (12): CX3CR1, CD33, CSF1R, BACE1, CISH, CR1, NLRP3, INPP5D, TREM2, ABCA7, CD36, APOE
